Gene lists read by software from the paper's tables and supplementary files (Rummagene). Names were converted to human gene symbols, whatever the organism studied; row order is not kept.

Genes (226): PLK3 PLEKHO1 GNA15 TNRC18 RELB PARVB ZBTB46 IFI30 HLX CXCL16 PIM3 GFOD1 ADGRG3 TTC7A PDE1B PNMA3 C2 SBNO2 TCN2 TLE3 TET3 NOCT SKI RHOB KLHDC7B NAB2 ANKDD1A WARS1 ZNF703 UBASH3B PFKFB3 ANKRD11 LRRC8B ARID1B GRN BCL6 TJP2 TNS3 SRC TOM1 MXD3 ADAMTSL4 CIMAP1B LRP1 LRRC4 CEBPB MMP9 SCARF1 MARCKS SYMPK SREBF2 DENND3 SLC15A3 TRAF3 EMILIN2 DENND1A BTBD19 ANKRD22 KLF7 DHRS9 VMP1 MGRN1 CTRL ICAM1 SLC8A1 IRF2BP2 PLEKHM2 MYOF P2RX1 TNNI2 DRD4 BATF2 LYN ABCC1 KLF16 CD4 ATP11A SECTM1 DENND5A PLCG2 ANPEP CAPN15 GAB2 MARCO FFAR2 IFNGR2 TIMP2 PISD BRF1 SPRY2 RELT TFE3 BCL3 TRIB1 NECTIN2 CRISP3 S100A8 CIC FMNL1 EGR3 ABCA1 CSF1 CKB PRELID1 ARID5A DOK3 VDR THBD ZNRF1 C1QA KLF2 JDP2 NINJ1 ZYX IFITM10 SYNGR2 JAK3 SDC2 SREBF1 AGRN FASN CAMP KDM6B HLA-DOA MMP8 ACSL1 CD74 PEA15 MSR1 RASGEF1B LGALS3BP ZFP36L1 GPR153 UAP1L1 DOT1L NR4A3 SLC16A3 ARG1 ADM ISL2 NUAK2 TOX2 IFIT3 KCNK5 NFKBID MARCKSL1 MAFB SLC43A2 CA2 LHPP CDKN1C LGALS3 SYNGR3 FAM20C MAP2K3 FCER1G ETV6 OMD PADI2 IRF7 ARRB2 GRINA LPCAT2 FZD1 ERMN TNFAIP2 ALPK1 CHRNB2 NCF1 NFATC1 EGR2 STX11 PRMT2IP TTYH3 AIF1 CDKN1A SERPINA1 COXFA4L3 HAPLN3 ABCD1 CEP295NL MED15 C5AR2 H1-0 MIDN LAT2 ZMIZ1 STXBP2 NLRP3 EZH2 SPATA31G1 SESTD1 MICALL1 CYP4F3 SOCS3 COTL1 MPO RAB39A ACTB PLXNB2 ITPK1 PDLIM7 NAMPT EPHA1 RILP KDELR3 SNN RIN3 HIVEP1 VEGFA HMOX1 SPI1 TYMP LTF ASAP1 ADAP2 RBM47 HLA-DMA NOTCH1 NR4A1 B3GNT5 KLF10 B3GALT2 PLAUR MAFF NOD2
Column: BLOOD_BLD-2022-018494-mmc4.xlsx-human_TLGLL_RNA_seq-Ensembl_ID
Caption: Supplemental File 4

Genes (237): KLF7 ADAP2 STXBP2 ATP11A NUAK2 ASAP1 C5AR2 CIC DRD4 ZBTB46 ABCA1 LRRC8B MICALL1 PEA15 ERMN B3GALT2 PIM3 PNMA3 SLC8A1 ABCD1 NR4A3 GRN DOK3 PRELID1 ARG1 OMD IRF2BP2 SLC15A3 ZMIZ1 PARVB IFI30 HLA-DOA CD74 PFKFB3 S100A8 NAB2 MMP8 RIN3 HAPLN3 RELT MT-ND3 CHRNB2 NLRP3 UBASH3B BRF1 CDKN1C IFNGR2 SYNGR2 EMILIN2 RELB VDR ADM MT-ND1 NCF1 JDP2 EPHA1 DENND1A SYNGR3 SBNO2 ZNRF1 ADGRG3 MED15 LGALS3BP CEBPB TNNI2 ISL2 CRISP3 HLA-DMA CTRL SYMPK ALPK1 CYP4F3 SECTM1 LTF ITPK1 LRP1 EGR2 TFE3 ARID1B ADAMTSL4 NOD2 STX11 CSF1 BCL6 SOCS3 SPRY2 CA2 COXFA4L3 TNRC18 GAB2 VEGFA VMP1 SLC43A2 MPO NR4A1 SREBF2 RHOB PRMT2IP PDE1B DHRS9 GRINA PLXNB2 AIF1 TET3 C2 MT-ND2 MARCO GFOD1 FASN MARCKSL1 MARCKS DENND3 ETV6 TCN2 C1QA PLCG2 ACTB BATF2 THBD AGRN FZD1 ZNF703 MYOF MAFB SREBF1 FCER1G HLX CIMAP1B CD4 TIMP2 HIVEP1 MT-ND5 PLEKHO1 NECTIN2 SLC16A3 MT-ND4L ACSL1 SNN PLEKHM2 COTL1 NINJ1 TTC7A CXCL16 CKB TLE3 TJP2 MAP2K3 SDC2 MT-CYB LHPP CAMP LYN PLK3 PLAUR FAM20C MMP9 MAFF LPCAT2 SERPINA1 KDELR3 ANKRD22 RAB39A DENND5A BCL3 ABCC1 MT-ATP6 MT-CO2 MGRN1 LGALS3 KCNK5 NFKBID ICAM1 NOCT CEP295NL BTBD19 WARS1 MSR1 ANKDD1A TYMP TNFAIP2 IFITM10 TOX2 SESTD1 ANPEP PADI2 KDM6B GPR153 IRF7 RBM47 RILP CDKN1A MT-ND6 LRRC4 EGR3 KLF16 KLF10 MT-ATP8 ARRB2 SPI1 NOTCH1 B3GNT5 HMOX1 SCARF1 UAP1L1 IFIT3 H1-0 P2RX1 EZH2 TTYH3 JAK3 TRIB1 KLHDC7B RASGEF1B GNA15 SRC TOM1 ZFP36L1 NAMPT DOT1L NFATC1 MIDN ARID5A ANKRD11 PDLIM7 LAT2 PISD MXD3 ZYX FMNL1 KLF2 MT-ND4 TRAF3 CAPN15 TNS3 FFAR2 SPATA31G1 SKI
Column: BLOOD_BLD-2022-018494-mmc4.xlsx-human_TLGLL_RNA_seq-Gene_symbol_human
Caption: Supplemental File 4

Genes (46): TNFAIP2 IFIT3 PADI2 NINJ1 PLXNB2 FASN MICALL1 SBNO2 BTBD19 PLK3 GRINA ZFP36L1 ASAP1 WARS1 FFAR2 DOK3 JDP2 PISD BCL6 IFNGR2 DENND1A LGALS3BP HLA-DMA PARVB TJP2 GRN CDKN1A TTC7A AGRN NAMPT PFKFB3 UAP1L1 CSF1 SOCS3 JAK3 CD4 SPI1 BCL3 NOTCH1 FCER1G TFE3 HMOX1 IRF2BP2 KLF10 H1-0 CIC
Column: BLOOD_BLD-2022-018494-mmc4.xlsx-overlap_T-LGLL_and_HPC7-RNA_seq-Unnamed_1; BLOOD_BLD-2022-018494-mmc4.xlsx-overlap_T-LGLL_and_HPC7-RNA_seq-Unnamed_2
Caption: Supplemental File 4

Paper: PMC10646773
